Source: Rummagene, which extracts columns of genes from supplementary tables. Genes are given as human symbols even where the study used another organism, and not in the table's order.

Genes (221): CFAP74, STX8, C2orf78, FBXO39, VWA5B2, PRRC2A, NUS1, DLG1, TMTC4, POP1, MAGEC1, ABHD17C, TMEM72, FRAS1, MUCL3, OVCH1, ZFR2, TLR5, OR4A15, PLCB2, VWA5A, CRNN, COX6C, GEMIN5, PLIN2, CHD7, SLC25A13, NBEA, CCHCR1, MYH6, DOCK2, ERICH6B, GALNT14, FBXW12, MASP1, RNF20, CREM, TTN, IRAK1, EMILIN1, ZBTB21, IFNA8, PTPRD, FUT3, PPFIA4, NANOGNB, OR56B1, SPCS2, STAG1, OR6K6, OPRPN, SGPP2, ADH1A, NAV3, MYH15, COG1, DDX3Y, ANKRD36, OBSCN, ARGLU1, MAGI2, MARF1, TAP2, NPIPB9, RSKR, BRINP2, CCNE1, NEK9, YKT6, MICB, ZNF431, ST3GAL3, ARG2, ZC3H13, ALOX15, ZNF57, NDUFA11, PLEKHG2, OR10C1, DIAPH3, DYNC1I2, PGR, UACA, AKAP9, CD1B, MED1, GABRA6, TSBP1, COL14A1, SRPX, BTNL2, SYNE2, ATP11C, ROBO2, CDR2L, NPIPB5, IBTK, SNTG2, NOP56, ZNF875, POTEB3, RAG2, ZGRF1, TMEM225, IMMP2L, SINHCAF, MRPL46, OR2J3, PBRM1, NRDC, WASHC2C, IGSF10, IL20, IKZF3, PPP4R3B, ADAD1, TIMCC, ARFGEF3, DGKA, OR2L3, LAMA2, ILK, CD69, C8orf89, PDIA5, NPHP3, NBPF3, CCNI, ADAM9, ECT2L, PRKRA, RTL9, OTOA, CDSN, EFCAB5, ILF3, TSHZ3, TMEM74, OR2H2, LAMA3, C4B_2, WNK1, FCRL3, LCMT1, MYO1B, GAB3, DOCK7, ZNF479, DSCAM, DUS4L, DMXL1, PRICKLE1, MPHOSPH9, CRKL, OR5V1, ZNF202, RTF1, FCRL2, USP8, TAF2, PHOSPHO2, MAGI3, CECR2, MUC4, ERICH3, OAT, ADGRL3, ESRP1, TMC7, UNC5C, PALB2, TASOR, CEP131, TRPM3, RGPD3, TULP1, F13A1, VARS2, TMEM178B, MED13L, HMGN5, NOBOX, ZNFX1, CFAP91, C4A, MTNAP1, A2M, LRRC55, LCE1D, COL24A1, SENP1, ARID1A, ABI2, TNXB, DNAH3, RPS4Y1, SCUBE2, AKT3, ZNF100, SCN1A, KIAA0586, PMFBP1, TNPO1, NR2C1, TP53, GRIA1, MKRN3, COL4A5, KLC2, SLC19A2, POU1F1, EMC2, GCAT, SLITRK4, FASTKD5, VARS1, ERC2, BMP10, PTP4A1, RTP4, GAGE12B
Column: medi-99-e19076-s002.xlsx-Supp_Table2_somatic_SNVs-Supplementary_Table_2_Summary_of_somatic_single_nucleotide_variations_SNVs_detected
Caption: Supplemental Digital Content

Genes (24): SRC, FGFR3, VEGFA, RAF1, ERBB2, ATRX, FGF4, ARID1A, TOP2A, CDK4, VHL, STK11, BRCA1, CCND1, NTRK1, AKT2, NOTCH1, TP53, PDGFRA, FGF3, TERT, IGF2, FGFR1, HLA-C
Column: medi-99-e19076-s004.xlsx-Supp_Table_4_CNVs-Supplementary_Table_4_Summary_of_somatic_copy_number_variations_CNVs_detected
Caption: Supplemental Digital Content

Genes (22): PTEN, BRCA1, TP53, PMS2, MSH2, BRIP1, MLH3, MEN1, BARD1, NBN, MUTYH, SDHA, BMPR1A, MET, RB1, ATM, PMS1, POLD1, MSH6, EPCAM, MLH1, BRCA2
Column: medi-99-e19076-s001.xlsx-Supp_Table1_Germline_mutations-Supplementary_Table_1_Summary_of_germline_variants_detected_in_this_case
Caption: Supplemental Digital Content

Genes (12): FAM90A1, INSIG2, DCAF8L2, MDGA2, VWA3A, GLRX3, PLCB1, PRKRA, CNKSR3, TTI1, CPVL, CDC27
Column: medi-99-e19076-s003.xlsx-Supp_Table_3_somatic_InDels-Supplementary_Table_3_Summary_of_somatic_insertion_deletions_Indels_detected
Caption: Supplemental Digital Content

Paper: PMC7004782
